Paper: PMC4372452
Gene lists read by software from the paper's tables and supplementary files (Rummagene). Names were converted to human gene symbols, whatever the organism studied; row order is not kept.

Column: v1.xml-Table_1-Gene
Genes (36): FLNC UBQLN2 MAPT CRYAB SQSTM1 NANP LDB3 FHL1 HNRNPA1 MYH2 MATR3 FUS LMNA NANS CMAS DNAJB6 TRIM32 LAMP2 EWSR1 VCP PSEN1 GRN EMD PABPN1 PSEN2 MYOT VMA21 OPTN C9orf72 BAG3 SIL1 GNE HNRNPA2B1 APP DES TAF15

Column: v1.xml-Table_2-Gene
Genes (5): VCP FHL1 DES MYOT SQSTM1
